Paper: PMC8283840
Source: Rummagene, which extracts columns of genes from supplementary tables. Genes are given as human symbols even where the study used another organism, and not in the table's order.

Column: 13046_2021_2027_MOESM1_ESM.docx-0-Gene
Caption: 2000 spectrophotometer (Thermo Fisher Scientific, USA). Final RNA quality was assessed in an Agilent 2**1**  Additional file 1: Table S1. Primer sequences used for qRT-PCR in this study
Genes (8): CCND2, FGF2, GAPDH, GNB1, ITGA2, LAMC1, NSD2, PRKAA1
